Paper: PMC3139684
Source: Rummagene, which extracts columns of genes from supplementary tables. Genes are given as human symbols even where the study used another organism, and not in the table's order.

Column: v1.xml-Table_1-Gene
Genes (14): PAFAH1B1 ASPM TUBA1A CPAP TUBA8 TUBB3 STIL PCNT WDR62 FLNA DCX TUBB2B CEP152 CDK5RAP2
